Gene lists read by software from the paper's tables and supplementary files (Rummagene). Names were converted to human gene symbols, whatever the organism studied; row order is not kept.

Genes (11): BRCA2, PTEN, ERCC3, CHEK2, PIK3CA, ROS1, PALB2, RNF43, TP53, RAD51B, FANCD2
Column: WJGO-16-563.nxml-Table_1-Gene_name

Paper: PMC10900165
